Paper: PMC9763427 (part 4 of 5)
Gene lists read by software from the paper's tables and supplementary files (Rummagene). Names were converted to human gene symbols, whatever the organism studied; row order is not kept.

Column: 41598_2022_24790_MOESM4_ESM.xlsx-Down_cAMP_and_Up_Antigest-Unnamed_4
Caption: intersection, as well as details regarding functional terms identified, are described in Supplementary Files **3**  Supplementary Information 4
Genes (292): PCNX4, PTPN12, TANC1, PLPP1, KSR2, ERN1, PICALM, TMEM201, GYG1, IPO7, MYO1E, ACTN4, MEX3C, CHST9, ITGA1, TENT4A, ARHGEF40, ST3GAL6, CAV2, NUB1, PGR, BAMBI, CDC20, GPAT3, FAT2, PDLIM5, RHOB, CYTH3, SRGAP1, TTPAL, CTNNAL1, PTBP1, REV3L, CRLF3, FERMT2, ABCA8, TBC1D1, TSC22D1, PTPRD, CDCP1, MBNL2, ADORA2A, EHD4, ARHGAP23, GNAI1, ANO6, RAB11FIP1, ACER2, ETV5, ACTN1, GNAI3, RCAN1, PEAK1, GCNT2, BACH1, FGFR1, KCNG1, VEGFA, DNAJB1, MICAL1, SPOP, ZCCHC2, DENND4C, APBB1IP, GDF6, NPEPPS, IRF5, TNFAIP2, ST6GALNAC4, CHST2, HSPA4, PPM1A, RBMS1, MYLK, PRUNE2, MEX3B, FHL3, PTGIS, A2M, PTP4A2, DSTN, FHL2, SDC4, PDK4, MAPK8, SLC38A2, PLEKHO1, NEDD4, MAP3K5, PRAG1, KDM1B, CCNJ, PRKAG2, DUSP6, MYL9, ARID5B, NR3C1, GPR161, VASH2, PPP1R13B, CPT1A, LRCH3, SH2B3, NSMAF, PHC2, MYOF, PPP1R12A, CTR9, MEIS2, FOSL1, LTBP1, INTS6L, ZBTB18, YPEL5, ITGA2, FBLIM1, DEGS1, IRAG1, GLUL, TRIB2, LIMA1, THBS1, LPGAT1, GADD45A, CCN1, PTPN23, NPTN, GDNF, AHCTF1, SLC4A7, MSRB3, TMTC1, ARHGAP18, LRRFIP2, PATL1, NEDD4L, PRKAG3, CAB39, PDLIM7, KBTBD2, KLF10, CCND1, RUNX1, ALCAM, PLAUR, ACTA2, SHROOM2, ABR, TRIP12, LMO4, CCN5, ANGPTL4, BBS2, ANLN, EGR2, PELI1, ACTG2, SGMS1, TTC9, NRP1, DENND5B, PTGR1, NXPH3, DCLK1, LARGE1, FBXL5, FOXP4, PALLD, ADAM19, FN1, CYP1B1, PIK3CA, PLEKHG2, IL33R, SUN1, EIF2AK4, OGT, PPP1R16B, CNN2, CDC42BPA, ATP13A3, PTPN2, TBC1D9, SYNPO2, MTMR14, SNX10, PXDC1, RUSC2, ERRFI1, RPS6KA3, SMURF1, TNS2, PLEKHA4, ACP3, DOK1, POGK, EEPD1, PLIN2, KIAA1549L, NUAK2, USP12, RTN4, PGM2, HIVEP3, HIP1, PPP1R15A, ARHGEF17, CFL2, LGALS3, ROR1, KCTD10, TXNIP, GFOD1, FAM20C, PLAC1, PAG1, ACSL1, CTSK, CX3CL1, ANXA1, SLC25A20, KLHL3, PPFIBP1, ZFAND5, DUSP5, SMAD1, HBEGF, DNAJB4, LRRK2, MGAT5, RNF19A, ABRACL, CAV1, ACTB, KANK2, MRTFA, WWC3, TDP2, TOR1AIP2, PPTC7, FRMD4A, MCL1, PDCD6IP, NAB2, MYBL1, BEND7, TMEM70, CASKIN2, SLC20A1, ARHGAP21, PTK2, CDC42EP3, HACD1, TLE4, SMTN, FAM171A1, B3GALT1, SOX5, ITPRIP, SPDL1, KIF23, SLC46A3, ITPRID2, TNFRSF12A, ZBED5, TPM2, TUBB6, IFRD1, AK5, SAMD8, ISOC1, SAMD9L, LOXL3, FNIP2, INA, ROCK2, PIK3R1, SRF, CD9, ARAP2, ACTG1, ATL3, FNBP1, RASL11A, EGR1, KLF6, CLIP2, DCUN1D4, SLC35F5, STK24, DAPK3, BCAR3

Column: 41598_2022_24790_MOESM4_ESM.xlsx-Down_cAMP_and_Up_Antigest-Unnamed_5
Caption: intersection, as well as details regarding functional terms identified, are described in Supplementary Files **3**  Supplementary Information 4
Genes (72): GLO1, IKZF5, PKP4, SPIN1, CREB5, BCL9, SETBP1, DAAM1, SOS2, TFE3, RDX, USP6NL, CDK19, BUB1B, VLDLR, PPM1B, SRPK2, ATP2B4, MSANTD3-TMEFF1, CLCN6, HEATR1, PRKCA, PACSIN2, TTC28, KIF20B, FAM13B, RBFOX2, PTPN13, BMPR2, CCNG2, ZNF326, PGM5, LMNB1, UBE4B, GRB10, TSC22D3, ESRP1, RNF2, CEP170, CDH2, MAP4, CDH6, PREX2, ECPAS, SYNE2, ASPM, SLC6A9, MTMR3, NDC80, CHAC1, DLG1, CENPE, SENP7, PPP3CB, PLEKHA8, SLC7A5, LARP6, GULP1, CNOT7, ARHGEF2, NF1, HMGB3, HIPK1, DLGAP5, KLF12, DOP1B, ACOX1, XPOT, QKI, ZNF850, ANKRD11, ARMH4

Column: 41598_2022_24790_MOESM4_ESM.xlsx-Down_cAMP_and_Up_Antigest-Unnamed_6
Caption: intersection, as well as details regarding functional terms identified, are described in Supplementary Files **3**  Supplementary Information 4
Genes (84): ADAMTS12, MTSS2, ATP8B2, DMRT2, TRIM63, MAT2A, TUBB3, TP53BP2, TSPAN18, WWP2, MXRA8, ARHGEF25, DOCK6, ZBTB2, MCM6, TP53I11, AGO4, ERF, TSPOAP1, DVL3, IL27RA, AHDC1, IGDCC4, MAP4K3, GJC1, FZD2, PLA2G7, IL13RA1, BOC, PLXND1, WDSUB1, OSBPL5, REM1, SEMA7A, SCCPDH, ABL1, NFKBIA, ZNF532, ROBO1, MGAT3, ARVCF, U2SURP, DSP, PCMTD1, SPEG, IL18R1, GATAD1, MAP3K7CL, TMEM87B, ARSI, ABRAXAS1, MAP7D3, ADGRE5, ASIC2, VASN, SLC44A1, MYRF, ADAMTSL1, LRP5, PTPRE, CDO1, IGSF9, ADAMTS14, NBEAL2, SLC30A2, NISCH, CXXC5, RUNX1T1, WEE1, RMP64, TBC1D17, GJB3, BCLAF3, EPB41L4B, BMP4, CCNL1, NOG, NCKAP5, CACNB3, NECTIN1, SSBP3, TLR2, DBN1, CREB3L1

Column: 41598_2022_24790_MOESM4_ESM.xlsx-Up_cAMP_and_Down_Antigest-Supplementary_File_3_Genes_present_in_Venn_diagrams
Caption: intersection, as well as details regarding functional terms identified, are described in Supplementary Files **3**  Supplementary Information 4
Genes (1273): SMOC2, GRB14, MRPL24, ATP1A1, ITPRIPL1, TMED4, KLHL25, PID1, NRDC, ELAPOR1, UNC119B, YWHAB, EBF4, MID1IP1, RASL11A, CD200, S100A2, IER2, DUSP7, ANKRD37, PDE3B, FHL2, WDR90, TMCO1, NEIL3, TIPARP, ABCC5, HAPLN3, SORBS1, HOXC6, MMP19, INPPL1, PDLIM1, ASB9, RFC5, SLC45A3, DUSP3, SLC25A12, PLA2G4A, FLI1, FSTL3, LPP, GALE, EPHA2, GPAT3, MLXIP, TRPV4, PHKG1, SPP2, NUP62, LAMB2, BSG, AKT1, G6PC3, CAD, ENTREP3, RHOG, ENTPD4, GABBR1, DHRS7, NDRG4, MT-CYB, F5, EDIL3, EIF2B4, PTGER2, B3GALNT2, CIITA, STIP1, VCP, STARD8, UBE2Q1, EIF5A, DCUN1D3, INPP1, TPGS2, ADH4, SND1, RIGI, ZNF133, SYNPO2, ZBTB40, HLA-DRB1, SLTM, RASA1, BTG2, ZHX1, MAPKAPK3, PPARD, MYO10, AMOTL1, TMEM176A, MYC, TUBB2A, EOGT, CEND1, STK26, ADPRH, APOL5, TOR2A, RAD51, GDNF, CD59, DGKA, HERPUD1, NUAK2, ATP1B3, TMOD1, HSPH1, GSAP, ABCD1, ASCC3, PLCH2, ACTG2, TMEM132A, GALK2, CSTB, ROBO3, PDLIM4, SLC23A2, SLC11A2, NRSN2, RDH13, PCNA, ARID3A, ARG2, DSE, TPI1, SURF4, GALNT3, GALNT6, JUNB, LTBP2, TOR1AIP2, RAD1, ZNF367, TRMT2A, NQO2, COL4A1, GEMIN8, PLAAT4, TNFRSF12A, SCARB1, PLSCR3, PRKAG1, DUT, YRDC, LAMC1, SETD3, DEGS1, PTGDR, WDR1, CTR9, CLIC2, LDLRAP1, NEU1, BCAP31, SOD1, INTS13, PLAGL1, LRP10, BAG3, ACLY, PRICKLE3, PRDX2, STRA6, INHBA, THBS1, C1GALT1C1, ATP6V1H, NSDHL, STK4, NUP98, BCAR1, MYO19, WWOX, ASB11, POLE, PC, SAMD9L, PDE1A, C16orf54, MTMR1, LAYN, MFAP5, POPDC1, RHOD, ETS2, SERPING1, ANLN, RAB3D, GLCCI1, TMEM154, FBXL18, MKKS, PHF20L1, ANXA1, DPT, ZNF862, ABHD2, CTPS2, HSD17B12, NPEPL1, RASSF3, ABI3BP, HSPA8, SF3A2, MTCL1, NEK2, PARPBP, ZNF385A, ZNF280B, RBM34, CKB, TMX4, A2M, ESYT2, MPZL1, ZFP36, TMED3, DUSP12, PARD3B, SELENBP1, BAX, IQGAP3, GRID2, EXOSC4, EIF2AK2, CDCA4, FAM20A, TAFA5, C1RL, MKNK2, MAP3K3, LUC7L3, SULT4A1, ERRFI1, COTL1, STXBP1, RBM14, ORC2, GIGYF2, GNAI1, AEN, SLC10A3, SKI, CLCF1, NDEL1, RNF152, TCTA, LRRN4, NABP1, TBC1D8, B3GNT2, GBP6, WDFY4, BST1, CTSK, EGFR, ZBTB4, CACNA1C, TRIM25, ZFYVE21, CPT1C, NECTIN4, FRMD8, RPL22L1, PGF, HM13, HDAC1, TNPO1, PPFIBP2, XRCC6, SPRED2, INTS7, EFNB2, PPP1CA, REEP5, TMEM71, PIGF, KCNQ1, AFG3L2, ESYT1, ME1, IGF1, SH3BP5L, COASY, ARAF, LAMC3, STOX2, PSMD2, TBCC, TMSB4X, DNM3, RAI14, MYOCD, USP12, ITM2B, STARD13, XG, UGGT2, FANCI, ANKRD27, PDZD11, ME2, C1R, NEDD8, RAB43, SLC16A2, EEPD1, C3, DESI1, ZPLD1, TMEM120A, CCND2, RABGAP1, KLHL21, CASK, ARPC5L, INCENP, EI24, AOPEP, GPR87, DAPP1, RFX2, PITPNC1, EPRS1, CHD9, TCP11, TNFAIP1, CTNNA1, CDC42SE1, MVP, TASOR2, ELMO1, TRIOBP, CCND3, NDE1, MAP3K12, AXIN2, ZFP36L1, PTK7, RRAD, MGAT1, STARD3NL, PARP16, LENG8, VWF, UCHL1, LPL, GCNT1, ETV5, CDH24, RGS9, NHS, ARL6IP5, YARS1, RGL2, SERTAD1, TXLNA, UBE2G2, RBM4, HNRNPL, CDH18, ZSWIM9, P4HA3, PLEKHN1, CHTF18, PERP, RPS6KA5, RRM2, NR1H2, PNP, SHC1, SSH3, RAB3B, ARPC4, DCTN5, KIF16B, FAM111B, ATF3, CD109, LAMC2, APOBEC3H, APEX2, URGCP, NID1, PPP1R13L, UBAP2L, SMAD9, USP20, EGR1, HLX, SLC1A5, NPL, FRAS1, ELK3, TAOK2, S100A11, ATOSA, BICDL1, ECI1, CPQ, CA2, CD82, RBPMS, KIAA1549L, STXBP5, TTC39B, RAB1A, KIFC3, ALOX15B, FLNA, DCTN6, PSME4, CTSZ, PLCXD2, COPG1, TLE2, DPP4, COL6A1, ITPRID2, TRIP13, PARP15, GLIPR1, PRPF3, TKFC, CRYBA4, CCDC136, ANXA6, CARD6, HEY1, RUNX3, SLF2, DPP3, ELL2, CENPN, SH2D4A, CHGA, PAK1, LONP2, IL1R2, IRF2, GPR137B, RCAN1, USP32, TMEM128, SPIRE1, DDIAS, BCL7B, CPSF6, COL5A2, ADRM1, ELAC1, PDE5A, NRP2, ERGIC1, TMTC1, PAK3, NIBAN3, BAZ2A, GNB5, FN1, ATF6, STK10, PEF1, SACK1D, CDC6, C2CD2L, NAB2, NFKB2, SBNO2, CDC123, ARHGDIB, PLOD3, KIAA0513, PRADC1, SH2B3, CPT1B, COL4A2, IRF2BP2, SESN3, CPT1A, PALLD, FZD6, ZNF622, TUT7, MT2A, PLEKHO2, TTYH3, KHNYN, PRDX4, ARMC6, SLC26A6, WFDC1, SLC25A5, MGST1, ALG3, SDK1, SLC2A9, POLG, TRIP6, DNER, ATP13A1, NDN, FBN2, PIANP, DNAJC3, WTAP, PCBD1, MECOM, PAM16, PMM2, TMEM253, RSU1, TMBIM6, PRPS2, RASSF9, MPDU1, BMP7, HCFC2, CHD2, CTSB, TMEM167A, CAPNS1, TMCC2, PLOD1, SERPINE2, HIVEP3, HSPA4L, KIDINS220, ERN1, PEDS1, KL, UBE2S, ETV1, WWC3, HTRA1, FEN1, UNC45B, UBE2C, EPHB6, CUEDC1, LRRC8C, FOSL1, AASS, SEC24C, PDS5B, PNRC1, TFAP2C, C17orf58, GPR180, ATAD2, ENTPD3, ZC3HAV1, MAPK14, TMEM26, PLEKHA6, MIER2, CSTF3, ZNF638, BMP2, GM2A, C1QTNF2, ACTN1, DNAJC1, ADIPOR1, MYO5A, CFLAR, TRAK2, ZMYND8, CCDC47, DAPK3, RAB27A, MGAT5B, PARVA, PSPH, UBR1, TFPI, PTPRN, CLIC1, RRAS, ACTR1A, YWHAG, LRP1, RBL2, PLCB4, HSP90AA1, EML2, RORA, GIPC1, TUBA1C, HACL2, PRDX6, DDB2, MXD4, KDM4C, MASP1, DIAPH2, FILIP1, CLCC1, U2AF2, FKBP11, DSCAML1, ERCC6L, PXK, CLPTM1, TBX20, GASK1B, SMAD3, KRIT1, TOP3A, ETNK1, OTUD7A, CLSPN, MYOF, LCAT, UCK1, PTPN1, GCKR, TSPAN12, CLCA2, RPS9, LIMA1, CCDC180, STK32B, ALPK2, JPH1, GMDS, PTGFRN, PCNX1, PIP5K1A, NUFIP2, TIGAR, TSHZ3, LGALS1, IGFBP6, JMJD6, KLF4, COPB2, CEP164, CILP2, VDR, ZNF512B, LY96, TMEM59L, MAN1C1, TBC1D9, FRY, FBN1, BAG2, SOCS3, SEMA4F, HK1, AP1M1, TXNIP, PM20D2, DLST, GDF11, VCAM1, PVR, YOD1, CYSTM1, RASSF1, SEC24D, MYLK, MED14, IL1RAP, GGT7, SSU72, TGFBR1, GBGT1, MOXD1, SNX27, UBAP1L, RASA3, SLC9A1, TGM2, OTUD7B, LYPLA2, TPBG, MAST4, NCAPG, PLEK, CRISPLD2, ARL6, SULT1C4, CTNND1, BDKRB1, CAVIN3, TMBIM1, CYLD, TRIM27, DEPDC7, TCF21, CD74, ATG4D, GCH1, ISG15, TOB2, ARHGAP6, PTK2B, SOD2, RFC3, SERINC3, ARHGAP20, USB1, TIMP1, APOE, AKR1B1, PTBP1, NAA10, SACK1H, TRIM34, UPK1B, MIDN, CPEB4, SLC5A2, ITPR1, PRRC2B, ENC1, CTSH, TTI2, COPG2, RIN1, IRF3, PPP2R1A, SYDE1, GAS6, CLDN34, BLVRA, PBX3, C20orf96, IRAK1, PCGF6, IL18BP, MASTL, GRIA2, PIEZO1, CASP2, HNRNPF, SLC43A3, NFKBIZ, INPP5K, CIT, MT-ND1, TAP1, UBR4, KITLG, GOLGA3, KPNB1, CD151, MXD1, ACP3, GDI2, PRKD2, SLC30A9, OAS2, AMIGO2, SRF, IKBIP, CASP10, BAZ1A, AGFG2, FBXW7, PSME2, USP31, OAT, SLC37A2, ABCA12, ACTR2, RBBP7, PCYOX1L, CLTC, CAPG, EVI5L, ADGRB2, FOLH1, CCT6A, ADIPOR2, CYFIP2, SOX5, PPFIBP1, NUPR1, NHERF1, UCP2, BMAL1, GRHL3, ELAC2, TMEM109, RRN3, LIPE, NAPA, MELK, TAGLN2, PPP1R13B, TMEM278, UNC45A, CRTAP, FAP, IFT80, PCTP, OCIAD2, SAP18, IRAK4, DDX5, DNAJC18, IER3, RBM33, DUSP4, ETV4, PITHD1, CDC42EP2, CPXM2, NR1D1, PRR16, PPP1R9B, SSH2, ATP9B, ACOT9, MFGE8, SQSTM1, ANKLE1, APBB1IP, CALR3, HMOX2, MFSD2A, RAD18, PEA15, CAB39L, ARRDC2, CAPN6, TEX14, F11R, MGRN1, DUSP14, AEBP1, GNPTAB, TBC1D2, LPCAT3, RNF125, SSR2, ISCA1, MTTP, ZBED2, NODAL, PGRMC1, GGN, EPS8, STK39, CIB1, HIPK3, CCAR1, PFKL, ICAM1, SS18, TNFAIP6, KIFC1, SLC36A1, EMC4, MBD5, MBOAT1, BIRC2, SMARCD2, GRIP1, AP5B1, GRM8, CDC14A, SLC6A12, CYTH1, GATA2, FMN1, ATOSB, PAM, MYO1E, MTMR7, ETV7, GPR68, SPRY4, WNT2, UBASH3B, ZNF598, LLGL2, PTH2R, TRANK1, RFX5, SFMBT2, RHBDF1, PROS1, SPRY1, ESRRA, INKA1, OGA, SHMT1, ALYREF, ETFBKMT, TEX264, SNX31, ARHGEF10, BTG3, RAB31, ADORA2B, OSTF1, MAPK13, SOCS5, TGIF2-RAB5IF, SNX7, PRPF38B, FLVCR1, NPNT, TMEM65, HECW2, CSRNP1, FAM111A, MAFF, TP73, LMNA, STAT6, PRSS53, MNDA, VRK1, EAF1, VAPB, NPTX2, DDX1, SLC39A1, COL6A3, COPS7A, PYROXD2, PTGIR, TLX2, RASSF7, TEX28, RABGGTB, GPAA1, NIBAN2, CYBRD1, CREBL2, CDR2L, CDK6, RAB34, ORAI3, CAPN2, SAMM50, MSTO1, FAIM2, KLHL27, SLC4A2, WDR62, ELF1, SLC6A17, GLIPR2, RPS16, HYCC1, SHROOM4, ARPC5, RHBDL2, DYDC2, LPCAT2, POLR3D, CFAP263, DHX15, SCN9A, OAZ1, DDX39A, ACADVL, LGALS3BP, ANPEP, BRSK2, RCC1, PFN1, TRPC1, HELZ2, THY1, AKAP8L, HMGA1, STAC2, PCSK7, BACH1, LTBP1, SIPA1L3, CDCA3, TMEM40, FBXL2, WHAMM, WNK3, RPUSD1, RECQL, MGMT, PRSS12, SLC2A6, MAGI2, CSNK1G1, ATP2C2, SNX19, NPTX1, LRP11, TMEM117, IP6K2, LETM1, AACS, TWF2, WFS1, EHD4, TMEM47, ZMAT3, CCT3, ADPGK, ADCY4, ACSL5, KCTD10, DDX24, BTK, PLAUR, EXT1, CLUH, UCP1, OAS1, GDF15, AHI1, TNFRSF1A, ZSWIM6, MAP2K4, CFAP70, TRIM62, FOLR2, ADAM9, IDH3A, HYAL1, SAG, NCAPD2, TMED8, THADA, CD47, CCHCR1, LONRF3, GRAMD1A, OAS3, ERMP1, HSPA2, TPM4, GSTM3, SLC10A6, FRMPD1, MIPOL1, CASP8, DUSP6, ACSS2, SYAP1, CALCOCO2, NWD1, TOR1A, ALCAM, IFI30, RESF1, RAB20, ZBTB7B, LRRC3B, ARHGDIA, PAPSS2, RPS6KC1, SDC1, CDC25A, GPR157, NAV2, TNPO2, COPB1, SSH1, EDNRA, PPP1R15A, SMC1A, PML, LOXL3, DYDC1, SLIT2, NSF, ITPR3, EEIG2, OAZ2, SLC11A1, MLLT3, SNX25, SAT1, GCNT2, TASOR, LAMB1, ADAMTS7, FBRS, ETFB, KCNN4, PLXDC2, PDE8A, HYAL3, LIMK2, STON2, DPH7, SLC35A1, MVD, BTG1, PROKR2, ABTB2, CNN2, NUP160, PHC2, TCIRG1, FUBP1, RBM38, ARPC1B, MECR, PROM1, FBXO33, CCNE2, HNRNPAB, CD63, MICALL1, CD55, ELL, MSX1, BAK1, CYC1, IGFBP7, RAP2A, PGAM4, FAT3, DSG2, PLP2, ATP10D, PFKP, HIP1, MAN2A1, PFKFB3, SHROOM2, CBX2, SBK1, CCNG1, RNH1, LRRK1, C10orf90, IL17RA, ATG16L1, MPI, TADA2B, COL15A1, MBD6, POSTN, WIPF1, PLEKHH2, FAM114A1, UBP1, SNAI1, S100A6, KLHL29, LAMA1, LRCH1, ACOT11, ENDOD1, IKBKE, SLIRP, ARHGAP29, POLA2, SRPX2, MRPL51, CDK2, TAF5L, SIK2, DIP2B, SLC26A2, UGDH, PREP, EIF1, KCNMB1, UBR2, EVA1A, RECQL4, FXYD5, PLIN2, ITPRIPL2, SMOX, NCOA4, DAZAP2, SLC17A5, PASK, ZBED6, ARRDC4, PHLDA1, ZNF655, LHX5, DZIP1, PAPSS1, ACOT7, EXTL3, ZNFX1, TSPAN4, XPO6, ATP11A, AADAT, REEP4, PHYHIP, GPNMB, DRG1, FAAH, LMCD1, TAPBP, CRLF1, PRDX1, TMEM176B, ANKS6, SRP54, POLA1, COLGALT1, USH1C, PCNP, PCDH9, HSPG2, ETS1, PCNT, CLK1, GUSB, ADGRG6, TSPAN6, UBE2J1, FLII, DDIT4, HGFAC, CHAF1B, HIC1, SLC1A3, FTL, SH3RF1, BCAM, AP3B1, EML1, TRAF1, PRRC2C, DIAPH3, DPP9, PIK3R3, SLC1A1, AHCY, TMEM127, ARHGEF17, QPCT, ATP2A2, PSMD8, BIRC3, CARD10, DYNLRB1, WDR6, MSN, MSX2, SEC11A, DIAPH1, SLC8A3, MCPH1, MBOAT2, RAMP1, NFE2L2, DENND3, SYTL5, TMEM74, SRSF11, OLFML3, ABCA8, BMAL2, NARS1, OSBPL6, ADAM19, LDAH, GPR179, MYBL2, CGA, RNF126, TAB2

Column: 41598_2022_24790_MOESM4_ESM.xlsx-Up_cAMP_and_Down_Antigest-Unnamed_1
Caption: intersection, as well as details regarding functional terms identified, are described in Supplementary Files **3**  Supplementary Information 4
Genes (55): PCDH18, YIPF3, BDH1, EIF4A3, DENND4B, H6PD, COL5A1, LIPA, SREBF1, MYBPC2, RNF145, DZANK1, PLD3, SSC5D, NOP56, MYBBP1A, RHPN1, P4HTM, PLEC, EIF3K, EVPL, CRABP2, AP3M1, ZDHHC12, DDX41, SPTAN1, POLD1, LTBP4, PFAS, RAB3A, TLE3, RSL1D1, ZNF394, MLX, CNP, ABCC1, SLC14A1, KIAA1217, CHRD, STARD5, PRUNE1, PHB2, WBP1, HOXD10, MT-ND3, CELSR2, GAA, ADAMTS6, PNPLA6, CERS4, ABCA1, RPS21, MANSC1, SFXN2, TERF2IP

Column: 41598_2022_24790_MOESM4_ESM.xlsx-Up_cAMP_and_Down_Antigest-Unnamed_2
Caption: intersection, as well as details regarding functional terms identified, are described in Supplementary Files **3**  Supplementary Information 4
Genes (136): SWI5, CCDC34, RPS27A, LONP1, HAND2, RPL19, SAFB2, HYOU1, TXNDC11, EIF2AK3, ATP5PB, NMT1, SNRPG, EEF2, CKAP4, UBA52, SLC29A3, EFTUD2, TP53I13, GOLGA5, GFPT1, GCAT, NCAPD3, RAB3GAP1, PSMB6, NGRN, DHRS1, EIF3G, PA2G4, SEC13, EXOSC2, RACK1, TRAP1, IFT122, ABCF3, GORAB, CHD3, ANAPC16, ORMDL3, TMED9, TARDBP, SUV39H1, MEA1, ALDH7A1, UAP1, CANX, ENGASE, SF3B5, TMF1, HOXD8, FABP3, RPSA, POFUT2, PRMT1, RPL8, BCLAF1, SDHB, RBMX, SSR3, ATP5PF, VDAC2, RLIM, RPL35A, GRPEL1, SLC38A5, HAGH, THRB, RPS12, TOMM6, ENSA, HSPA5, DHTKD1, NACA, SNRPD2, BNIP3, IP6K1, SNRPE, ALDH1L2, EIF3D, COPS6, TYSND1, GOLM2, PGM1, RPS3, SARNP, TVP23B, EIF5B, ENTPD7, PTMA, IFNLR1, USP8, MRPL20, SLC16A1, APRT, TP53BP1, PCK2, TRMT112, TM9SF4, PSAT1, TMEM190, EID1, ALKBH5, RPL7A, EIF2D, SLC25A35, CPNE8, SPTY2D1, NDUFA13, AAMDC, RPS17, LARS1, GABARAP, RPL9, HMGN1, CHID1, TRAPPC1, LMAN2, CHMP2A, HSPA1L, RND1, ZNF536, KARS1, ASNS, DYNC2H1, SHMT2, DDX3X, TOP1, SART3, TRPS1, CLSTN1, GANAB, PRELID1, ZNF516, ARCN1, ATF5, HNRNPA3

Column: 41598_2022_24790_MOESM4_ESM.xlsx-Up_cAMP_and_Down_Antigest-Unnamed_3
Caption: intersection, as well as details regarding functional terms identified, are described in Supplementary Files **3**  Supplementary Information 4
Genes (360): PRDM1, PER2, NETO2, MAD1L1, SRM, NEFL, SMIM3, COBL, IDH3G, IL4R, LAP3, BHLHE40, VEGFD, FREM1, PRICKLE2, GPRC5B, CMIP, KLF9, TFPI2, TNC, FOXK1, STX8, MAP2K3, BNC2, HADH, CSF1, EDEM1, NRG1, C3orf70, NUDC, SIRT5, EMD, SIN3B, SNAP25, TOMM40, RFTN1, TMT1A, USP43, MEIS1, INPP5D, CHCHD2, ITPKC, DOCK5, IMPDH2, RGS2, SETD7, ASTN1, NOD1, ADGRL3, KCNAB2, WLS, KCNK6, SLC5A6, SLC39A7, MDM4, PLXNA4, TRPM6, IL11, YTHDF3, WNT5A, MTHFD1, DUSP1, SLC2A1, WDR19, DAAM2, CAMK1D, ARHGAP22, CXCL8, TESK2, FOXF1, CITED2, KSR1, PRKAR1A, THBD, SIK3, AMOT, CPM, ACSL4, GLRX, SLC25A25, SLC2A3, FOSL2, PDCD4, MEF2D, CD38, DKK1, SYTL1, PDP1, CALCA, PCSK6, SLC12A6, BLOC1S2, TF, IL1R1, L1CAM, PIR, KLHL26, PKDCC, GREM2, PROCR, LMAN1, IPO5, CXCR4, EHHADH, HOXA11, RPS19BP1, TRPC4, TNFAIP8, PDIA5, PRICKLE1, TENT5A, TTYH2, ALDH1A3, IMPA2, TOP2A, CXCL10, NR4A2, MMP2, AHRR, LATS2, GOLM1, PLK2, PDXDC1, UBA1, RPL35, HHIPL1, USP11, CCDC43, ROBO2, CALR, RYR3, ZNF804A, GAS1, GBF1, PDZRN3, GPX3, TRNAU1AP, PDE4D, ECE2, NT5DC2, NCALD, CYP26B1, GJA1, TNS4, MEST, MDM2, PPFIA4, STC1, MAP2, EPB41, RAPGEF2, EXO5, LAMA4, PTP4A1, NMU, MRPS30, TMEM205, NCOA7, ANTXR1, PDE7B, KAT2B, PTHLH, DKK3, RPS27, NSMCE1, SLC29A4, GALNT16, TMPRSS7, C1QBP, CCR7, HAS2, FAM3C, ADAMTS1, TK1, RASSF5, GNG11, PDE4B, EMC7, ZNF503, DCTN4, P3H4, FBLN1, LRP2, ACSF2, SLC35E1, DGAT2, TGFBI, RPS11, NUMBL, SUOX, RPS6KA2, CREB3, MAFK, NIPAL1, GLYR1, CTTN, ANOS1, DACT1, RPS6KA1, CFAP300, PALD1, ITPKB, RAB5A, RASD1, PTGER4, SGPL1, EMX2, PDE10A, PHLDB2, KDELR3, CLDN1, FZD1, EDNRB, PTGS1, FGF10, PAX8, PAPPA2, CDR2, TNFSF10, ADRA2A, PCDH1, LDLRAD1, TPR, C11orf24, AREG, STK17B, P2RY1, FOS, NTN1, BDNF, ZNF445, SLC35A2, BTC, SSR4, CREM, RXRG, FANK1, HGF, GFPT2, PAPPA, CHAF1A, TNRC6C, IRS2, SLC16A9, ROR2, CDKN1A, C19orf44, ITGA3, HIVEP2, OSMR, KCNE4, WNK2, TSPYL2, FSCN1, PRRX1, XPNPEP1, NPR3, PITRM1, SLC22A3, KATNBL1, MED28, NR4A1, ZNF852, IGFBP4, PPM1G, EIF4A1, ATP1B1, NTNG2, TUFM, PTGES, FBN3, ALPL, BASP1, SAC3D1, PBX1, EPHX1, PDGFC, DIPK1A, ABL2, BRINP2, NINJ1, H2AZ1, THBS2, GPD2, FRMD4B, DUSP10, TMEM100, JUND, ZBTB20, PTPRG, IVNS1ABP, P4HB, FIBIN, LIPG, QDPR, RDH10, NEFM, LPXN, NOVA1, LIF, PCSK1, RBM20, MXRA5, ODR4, SIRAL2, LRRC3, PLEKHA2, PKP2, ADCY7, BCL2, STAC, SELP, DEF6, KIF26B, CACNB2, MIDEAS, ARHGEF26, ID3, HK2, SOAT1, GMPPB, PTGS2, SMOC1, SERINC5, PLD1, ZNF76, RCN3, PER1, CEMIP, IGFBP5, MBNL3, RPL28, HDAC4, TOB1, NGEF, PLB1, CRIP2, JAG2, ST3GAL1, TGFBR2, AURKB, NUCB2, SEZ6L, ALDOC, STAT3, SEZ6, SGCA, SELENOS, TAGLN3, AKAP12, PNPLA2, PHEX, C1orf21, MAB21L3, EFR3A, HTATIP2, RHOU, SRPRA, AIF1L, PDIA4

Column: 41598_2022_24790_MOESM4_ESM.xlsx-Up_cAMP_and_Down_Antigest-Unnamed_4
Caption: intersection, as well as details regarding functional terms identified, are described in Supplementary Files **3**  Supplementary Information 4
Genes (123): VCAN, CSRP1, GFM1, FXR2, HTRA3, PDIA6, COQ10B, GPRC5A, BCL2L13, DNAJC6, CYCS, PLCB1, CSRP2, DMXL1, PDGFRL, GAPDH, SELENOW, ZWINT, ANKRD50, UBE2M, TIPIN, MANF, TMEM165, BICD1, PLA2G3, TWIST2, SRGAP3, THBS3, MAGEH1, BLZF1, DPYD, POLH, RHOBTB2, WIPI1, SHOC2, TBL2, MAGED1, PARP3, PROX1, GPR153, RPN1, CTNNB1, SEC31A, PRNP, C6, P4HA1, ESYT3, LRRC59, HOXD3, ADAM12, SEC22B, EIF3B, MAGED2, PPIB, DSC3, TEX30, GOLGB1, SLC15A4, PRMT3, ATF7IP, PRAF2, RRM1, SAFB, FOXF2, TGOLN2, ARL13B, IFT20, NHSL1, RBBP6, SEC61A1, AKR1A1, TAX1BP1, TCAF1, GSS, BBX, PDAP1, AMZ2, ASPH, SSR1, CDC45, SYNGR1, SLC7A6, SREK1, HSP90B1, ZC3H12C, XPC, DHRS13, FBL, PABPN1, B3GAT3, JOSD1, DDB1, FKBP10, DAPK1, GRK5, HDLBP, TP53INP1, PGM3, ITGBL1, NUDT1, GPI, COPA, COL14A1, SRRT, RRBP1, AP2B1, CDCA5, MITF, SMIM14, ERGIC3, KLHL22, PGS1, MORF4L2, TMEM214, DHX33, RPL3, MVB12B, AARS1, SLC16A3, SCG2, PGD, KHDC4, DNAJA4

Column: 41598_2022_24790_MOESM4_ESM.xlsx-Up_cAMP_and_Down_Antigest-Unnamed_5
Caption: intersection, as well as details regarding functional terms identified, are described in Supplementary Files **3**  Supplementary Information 4
Genes (72): CDC37, PSTPIP1, SERPINB13, DNMBP, MACROH2A1, P2RX7, SLC35F6, EVA1C, GRID2IP, GSDMD, NDRG1, CNN3, C1S, ARHGEF3, SLC25A37, EDEM2, KIAA0930, MTUS1, GAB2, ST7, TLCD1, ATP6V0C, ENO2, SEMA3F, AGRN, RASSF6, NME1, DCN, ABCC4, APCDD1, LYAR, SLC5A5, CEP170B, HSPB6, NPY1R, SGK1, CD70, PLXNB2, DIO3, RAB7B, BMP1, SLC12A4, RAB37, SPG7, DNASE1L1, NUP214, PITX1, CHPF2, SGIP1, ASAH1, SCARA5, MAOA, HEG1, SHFL, FBLN2, HMCN2, RALGDS, NDUFV2, PSD4, CH25H, ADCK5, TMEM218, CTPS1, TECR, TTC7A, PIDD1, ARSA, MEDAG, CDT1, GDI1, MED15, NPTXR

Column: 41598_2022_24790_MOESM4_ESM.xlsx-Up_cAMP_and_Down_Antigest-Unnamed_6
Caption: intersection, as well as details regarding functional terms identified, are described in Supplementary Files **3**  Supplementary Information 4
Genes (83): TSHZ1, ATP9A, TMEM120B, PARP1, PRMT5, PARK7, TMEM132E, NUCLEOLIN, PRPF8, COX4I1, ELP3, PEG10, EIF4B, TOM1L2, UBB, SYVN1, SEC16A, ADAMTS5, TMA7, TBL1XR1, TMX2, CEP89, ABCG1, RPL13A, RPS4X, RPS15A, RPS24, MBTPS1, CDK16, ACAT1, MYLIP, MYH10, PAPOLG, ALDH18A1, STT3A, INSC, MCAM, RPL12, CD2BP2, PKNOX2, MOGS, AUTS2, TSHZ2, EDF1, RPS6, PSENEN, RPL18, SLC25A11, RPL10A, ATP6AP1, RPL23, ADRA1B, GPCPD1, ZHX2, CPNE7, CFDP1, DISP1, GLI3, IRAK2, MEGF6, PDPN, ACO2, FNDC1, RPL7, EEF1D, ADAR, MLEC, RPL32, DHDDS, RPL14, SMS, EEF1A1, KAT6B, MON1B, RPL27, CPAMD8, OLFML2A, CCN4, SPG21, ZNF395, ADGRA2, RPL17, GZF1

Column: 41598_2022_24790_MOESM4_ESM.xlsx-In_vitro_vs_In_vivo-Supplementary_File_3_Genes_present_in_Venn_diagrams
Caption: intersection, as well as details regarding functional terms identified, are described in Supplementary Files **3**  Supplementary Information 4
Genes (191): PLEKHO1, SELP, FANK1, DBF4, THBS1, ITPRID2, SAMD4A, ITGA9, TMTC1, IGFBP5, FOXF1, SPTBN1, BCL2, SLC29A4, GPRC5B, ARHGEF26, SGMS1, CLEC16A, MRPS30, TK1, NT5DC2, TNFSF10, LRP2, CLIC4, FBLN1, MAB21L3, NUAK2, NQO1, ACTA1, TOP2A, LAMA4, PER1, EPB41, PDK4, PPP1R15A, ITGA1, TMEM132E, IRS2, TACC2, TNS1, KIF26B, CAV1, RHOU, HTR1D, SH3BP4, GPR161, NAE1, ANTXR1, DENND4C, CYP26B1, CYP1A1, TNS4, ANO6, AIF1L, WWTR1, DKK1, RASSF5, STAT3, AURKB, NTNG2, TRIB3, TUBA4A, PHLDB2, PARP1, CMIP, SMARCA2, TXNIP, CEMIP, ITPRIP, BTC, CCN5, PDLIM5, CBLB, SLC38A2, VGLL3, TMEM205, ATP9A, CDC42EP3, CITED2, DGAT2, HTATIP2, PTGIS, MAN2A2, CRIM1, RYR3, EDNRB, ZNF704, GAB1, RPS6KA2, GNG11, CAV2, PTHLH, OLFML2A, COBLL1, SVEP1, ACER2, GREM2, LHFPL6, CCN2, KAT6B, GAS1, WWC2, BAMBI, CEP89, PDPN, THBS2, ATP6AP1, SPSB1, ZCCHC2, TF, SPECC1, MAFK, PXDC1, ABCA8, LPGAT1, C1orf21, SDC4, PAPOLG, SLC16A9, RPS24, CDC20, CFAP300, KIAA1549L, DACT1, IGFBP4, NPPB, ALDOC, NEDD9, ALDH1A3, PTPRD, TMEM131L, TESK2, FLNB, DUSP10, KIF23, NEDD4, PALLD, MED13L, FOSL2, RDH10, IL33R, MTURN, ANLN, CHAF1A, ZHX2, TFPI2, FREM1, ERRFI1, SLC35E1, SIK3, TMT1A, IMPDH2, NPEPPS, KDM1B, VEGFA, RGS3, HIPK2, CDKN1A, ZNF395, STC1, MXRA5, PPP1R3B, SGPL1, SLC2A1, LDLR, ANTXR2, CTSK, NOD1, TGFBR2, LIFR, FAM171A1, RAB11FIP1, ADRA1B, NEXN, CCN4, IVNS1ABP, EPHX1, PITRM1, AKAP12, TANC1, RUSC2, TAGLN3, ST3GAL1, CPM, MMP2, CPAMD8, SHROOM2, SOBP, GFOD1, FLT1, KLF6

Column: 41598_2022_24790_MOESM4_ESM.xlsx-In_vitro_vs_In_vivo-Unnamed_1
Caption: intersection, as well as details regarding functional terms identified, are described in Supplementary Files **3**  Supplementary Information 4
Genes (71): SUV39H1, ZWINT, APRT, SMIM14, DOC2B, MMD, UNC45B, REM1, GCAT, LRP5, PEDS1, RHOBTB2, KANK1, MFGE8, SAFB2, PGM3, ITGBL1, SLC15A4, SSBP3, PTPRE, MAGEH1, MXRA8, RNF103, ARVCF, CDCA5, NFKBIA, ADAMTSL1, PPRC1, CDC45, CD59, PABPN1, FSTL3, EIF5B, ACADS, VIM, IL18R1, GPRC5A, LBH, TRIM63, SLC26A6, SNX21, ZPLD1, SPHK1, GIT2, IL18BP, ENGASE, GINS4, RRM1, HAGH, PHLDA1, ACADVL, NUDT1, DLK2, COL13A1, TSPAN18, PFKFB3, MDGA1, FAM20A, TGOLN2, PRNP, VPS33B, SAFB, NOG, TP53INP1, SNX18, MFSD2A, EXOSC2, SRRT, FBL, F2R, SLC16A5

Column: 41598_2022_24790_MOESM4_ESM.xlsx-In_vitro_vs_In_vivo-Unnamed_2
Caption: intersection, as well as details regarding functional terms identified, are described in Supplementary Files **3**  Supplementary Information 4
Genes (52): HMGCR, ARHGAP1, KIAA1217, DLGAP5, SETBP1, ABCC4, TTC28, SC5D, ITPR2, NDRG1, CENPE, TMEM123, BUB1B, PGM5, PLD3, HEG1, PPP1R15B, CDT1, MYBPC2, ASAH1, ECT2, MTUS1, KIF20B, LYAR, ASPM, NPTXR, POLD1, ARHGEF3, PLK1, TTC7A, SLC4A10, LMNB1, KTN1, BMPR2, NOP56, HMGB2, ADCK5, MEDAG, P2RX7, HMGB3, SERPINB13, H6PD, FBXL3, PSD4, LIPA, SLC5A5, SGIP1, WNK1, ABCA1, AFAP1, CRABP2, ARHGAP35
